Paper: PMC11822115
Source: Rummagene, which extracts columns of genes from supplementary tables. Genes are given as human symbols even where the study used another organism, and not in the table's order.

Column: 44321_2024_186_MOESM1_ESM.pdf-0-Gene_symbol
Genes (29): SEMA6A PLXNA2 NTN4 EFNB2 UNC5B UNC5A SEMA6D SEMA3B SEMA7A EFNA3 SEMA6C PLXND1 SEMA4G EPHA2 EPHB6 EFNA4 NTN3 UNC5C SEMA3F EFNA5 EPHA3 ROBO1 EPHB2 EFNB3 ROBO3 EPHA6 ROBO2 EPHA1 SEMA3D

Column: 44321_2024_186_MOESM1_ESM.pdf-2-Gene_name
Genes (31): SOX2 SEMA3C PLXND1 KLK3 POU5F1 BCL2 CCNE1 POU3F2 IGFBP6 NRG1 SMAD3 HHIP TWIST1 SEMA3E NRG2 PTCH1 SHH VIM SYP FOXM1 NCAM1 HGF TP63 EZH2 CCND1 NANOG GLI2 DHH ENO2 KRT5 SMAD2

Column: 44321_2024_186_MOESM1_ESM.pdf-12-Unnamed_0
Genes (5): NANOG SOX2 TP63 NCAM1 KRT5

Column: 44321_2024_186_MOESM1_ESM.pdf-13-Unnamed_0
Genes (10): TP63 VIM SYP TWIST1 SOX2 NCAM1 SMAD3 SMAD2 KRT5 NANOG

Column: 44321_2024_186_MOESM1_ESM.pdf-16-Unnamed_1
Genes (6): SMAD3 SMAD2 ENO2 VIM EZH2 TWIST1

Column: 44321_2024_186_MOESM1_ESM.pdf-21-Unnamed_0
Genes (6): GLI2 CCND1 BCL2 HHIP CCNE1 FOXM1

Column: 44321_2024_186_MOESM1_ESM.pdf-21-PlexinD1_vs_PlexinD1_Tucatinib
Genes (11): NCAM1 SOX2 TWIST1 SYP VIM SMAD2 PTCH1 KRT5 NANOG TP63 SMAD3
